Paper: PMC3766266 (part 80 of 105)
Gene lists read by software from the paper's tables and supplementary files (Rummagene). Names were converted to human gene symbols, whatever the organism studied; row order is not kept.

Column: 1476-4598-12-70-S6.xlsx-c2_all_v3_1_symbols_7ARACNE_FAe-Unnamed_296
Genes (316): ACLY, ACSL1, ACTA1, ACTR3, ADA2, ADAM19, AGPAT5, AHCY, AIDA, AKAP1, AKR1B1, AKR1C2, ALDH7A1, ANKRA2, ANXA6, APOBEC3A, APP, ARAF, ARG1, ARMC3, ARPP19, ARRB1, ATG3, ATP1A3, ATP6V1C1, ATP6V1C2, ATP7A, BAD, BAZ2B, BCL9L, BEX2, BICD2, BIK, BLTP3B, BMAL2, BPHL, BPNT2, BTD, C11orf96, C14orf39, C19orf44, C4orf46, CA9, CABYR, CBS, CBX6, CCDC138, CCDC14, CCDC18, CCK, CCL11, CCL3, CCNB2, CCND2, CDC42EP5, CDCA8, CDH2, CEP85, CHI3L1, CHST2, CHUK, CISD3, CITED4, CLIC5, COL14A1, COLEC12, COMMD4, CREB3L1, CSNK2A2, CXCL10, CXCR5, CYP2U1, DAAM1, DAB2, DACH1, DDX51, DEF6, DEFA4, DLGAP5, DMRT1, DNAAF10, DNAAF9, DNAJC10, DOK7, DUSP2, DUSP5, DYNLT3, EBF1, ECHS1, EEF1A1, EEF2K, EFNB1, EGLN1, EIF4A2, EIF4E, EIF4E3, EPS15, ERC1, ETFB, EXOSC4, EXOSC7, F2RL1, FAAP20, FAH, FAM171A1, FAM193A, FAM43B, FAP, FGF18, FIP1L1, FZD2, FZD7, GIP, GLDC, GLI3, GLT8D1, GNAI3, GNB5, GPR107, GSK3B, GSTZ1, GULP1, GYPE, HBS1L, HES1, HLA-B, HLA-E, HLTF, HMGXB4, HOMER1, HSD17B1, HSPA1A, HSPA9, ICAM2, IER3, IFITM1, IFITM2, IFITM3, IFT46, IGSF1, IL33, IL7R, ING5, IREB2, ITGB3BP, ITSN2, JAK1, KCNC3, KCNN2, KIAA0408, KIF11, KLHL41, KLRB1, KPNA4, LEO1, LEP, LGALS12, LMF1, LPAR1, LPP, MAD2L2, MAN1A2, MAP1B, MAPKBP1, MCM7, MED10, MED22, MEFV, MFSD12, MMP11, MNDA, MPHOSPH9, MPP7, MPZL3, MRPL20, MSANTD3, MSRA, MST1R, MT1A, MTPAP, MXD3, NAV1, NCF2, NCOR1, NDUFS1, NECAB3, NEK4, NFAT5, NFE2L1, NFIC, NFYC, NKX3-1, NLRP2, NMI, NOD1, NPIPB3, NR1D2, NSMAF, NUP153, OASL, OR2S2, OR2T27, OR4C16, OR51B2, OSBPL2, P2RX3, P4HB, PAFAH1B2, PDCD5, PDGFD, PDLIM5, PDLIM7, PHPT1, PINK1, PLBD1, PLD2, PLOD1, PLOD3, PLPP1, PMEL, PNMA1, POGZ, POLR3H, PPARD, PPP1R16B, PPP1R18, PPP2R5D, PRELID2, PSMA3, PSMA4, PSMC5, PSTPIP2, PTK2B, PTPRB, RAB31, RAC1, RAI14, RAMP1, RAP1A, RBFOX2, RBPMS, RCN2, RFC3, RFWD3, RIPK1, RMDN3, RPN1, RPS27L, RPTOR, SAR1B, SBF1, SDHAF3, SEC24C, SERTAD2, SF3B2, SGMS2, SIK2, SKIC8, SLC11A2, SLC25A22, SLC35A2, SLC39A10, SLC4A1, SLC5A1, SLC7A1, SLC7A3, SLCO3A1, SMARCA1, SMG6, SNED1, SPDL1, SPDYE2B, SPOCK1, SRP19, SRPX, SYNCRIP, TACR3, TBC1D12, TCF4, TDG, TFDP1, TIMM13, TIMM23, TMEM106A, TMEM33, TMEM41A, TNNT2, TOP2A, TOPBP1, TP53, TRAF3IP3, TRAK2, TRIB1, TRPM3, TSC22D3, TST, TTC19, TTC9, TXNIP, UGT3A1, UPB1, VGLL2, VPREB1, VRK2, WDR36, WLS, WWTR1, XRCC1, ZC3H4, ZMYND10, ZNF14, ZNF275, ZNF473, ZNF639, ZSCAN18, ZSCAN26

Column: 1476-4598-12-70-S6.xlsx-c2_all_v3_1_symbols_7ARACNE_FAe-Unnamed_297
Genes (319): ABHD11, ABHD18, ACER3, ADAM10, ADAMDEC1, ADGRG2, AGAP4, AGPAT2, AIM2, ALMS1, ANPEP, AR, ARF4, ARHGEF39, ARL14, ARL3, ARL4C, ARPP19, ARSI, ATP5F1D, B4GALT1, BACH2, BAG2, BAMBI, BANK1, BCAS2, BCAT1, BCL2L1, BCL6, BHLHE40, BMP8A, BNC1, BRI3, BTRC, C11orf24, C1RL, C1orf174, C3, C6orf120, CALHM6, CAMK2D, CAPN15, CASP7, CCDC69, CCKAR, CCL16, CCL20, CCR5, CD180, CD2, CD300E, CD69, CD79A, CDC20, CDCA8, CDKN2C, CENPN, CERS2, CES4A, CHMP4C, CHRND, CIAPIN1, CITED2, CLCN6, CLEC10A, COL1A2, COQ2, COX6B1, CPNE6, CRTAC1, CSH1, CUL5, CXCL1, CYSRT1, DCLK2, DCUN1D1, DCXR, DDHD2, DDX18, DDX42, DEK, DMBT1, DNAAF2, DRAP1, DTNA, DUSP4, ECE1, EEF1E1, EFEMP1, EFNA3, EHBP1, EID1, EMX1, EP400, EPHA3, EPHB6, EPOP, EPS15L1, ERO1A, EZH2, F13A1, FADS3, FASTKD2, FBXL20, FOSB, FOXF1, FSD1, FUCA1, GAD1, GALNT3, GGA2, GIPR, GJA1, GNAL, GPR12, GREM1, GSPT1, GZMA, HDAC2, HGS, HLA-G, HMMR, HMOX1, HOXB3, HPF1, HRAS, HSP90AA1, HSPA13, ICAM2, ID2, IL1R1, IL1RAPL1, IL32, INSIG1, IQCH, ITGA10, JAG1, JARID2, KCND3, KCNE3, KCNQ5, KCTD12, KIF21B, KIF2A, KIF5B, KLF5, KRT5, LAMB2, LDHB, LDLRAD4, LILRA1, LILRB2, LITAF, LRIG1, LYPD3, LYPLAL1, MACIR, MALT1, MAP1S, MAP2K7, MAP6D1, MCM5, MCM6, MED15, MFSD1, MLLT3, MPO, MROH6, MRPS10, MXRA8, MYO1E, NDUFA2, NF1, NFE2L2, NHLRC3, NR2F1, NUP93, ODF2L, OGT, OR4C45, OR52N1, ORC2, ORC6, OS9, OSBP2, OXCT1, P2RX4, P4HTM, PA2G4, PACS1, PAK4, PATZ1, PAX4, PDAP1, PDCD10, PDLIM7, PFKP, PHF3, PIP5K1C, PLAAT4, PLEKHO2, PLSCR4, PMM2, POU2F3, PPAN, PPP2R5E, PRDM1, PRDM16, PRELID2, PRKACA, PROS1, PSMA5, PSMD1, PTGER2, PTK2B, PTP4A2, PTPRC, PTPRE, PXDC1, RAB13, RAB3GAP2, RAB8A, RAP2C, RAPGEF5, RARG, RASAL2, RETREG1, RFX3, RHOJ, RNF144B, RNGTT, RPL27, RPL41, RPN2, RPSA, RTN3, RXYLT1, SAMD4A, SAPCD2, SCGB2A1, SCN4B, SCNN1A, SDHAF3, SEC24B, SEC24D, SETD3, SGK2, SGSM3, SHOC2, SLC1A4, SLC2A10, SLC2A3, SLC35A2, SLC4A11, SLC4A2, SLC4A3, SLC7A5, SMAD3, SMYD3, SPTBN1, SPTLC2, SRD5A2, SRPX, ST8SIA3, STAC, STX4, STX7, SULF2, SURF4, SYNPO, TCP11L2, TEF, THSD4, TK2, TMCO4, TMED9, TMEM132A, TMEM135, TMEM259, TNNC1, TNNT1, TNPO1, TOP2A, TRAF3IP3, TRIB3, TRIM66, TRIP10, TRIP4, TRPC4, TSC22D1, TTBK2, TUBGCP3, TXNDC16, UBE2Q1, UBL4A, UCK2, UGT8, UQCRC1, USP10, VLDLR, VTN, WDHD1, WDR12, WNT6, WWOX, XPO1, XRCC4, ZCCHC3, ZFP36L2, ZFP64, ZMAT1, ZNF14, ZNF217, ZNF260, ZNF277, ZNF282, ZNF599, ZNF618, ZSCAN12

Column: 1476-4598-12-70-S6.xlsx-c2_all_v3_1_symbols_7ARACNE_FAe-Unnamed_298
Genes (317): ABCG2, ABLIM3, ADAM17, AEBP1, AGPS, AJUBA, AKAP9, ALCAM, AMN, ANKRD18A, APBA2, AQP5, ARHGAP6, ARRDC4, ASPH, ASRGL1, ATP5ME, B4GALT1, BABAM2, BCL11A, BCL6, BIRC2, BKGD, BLMH, BPI, BRPF1, BTNL9, BUB1, BUB1B, C1orf216, CA9, CACFD1, CAVIN1, CCDC71, CCDC80, CCKBR, CCL1, CCL17, CCL20, CCND3, CD109, CD44, CD70, CDC25B, CDK2, CDR2L, CEACAM4, CEP57, CGN, CHRDL1, CKMT2, CLDN5, CLN8, CNTN2, COL13A1, COPRS, CORO2A, CREBBP, CREM, CRYBB1, CSTF3, CTBP1, CYP3A4, CYP51A1, DCUN1D3, DIAPH2, DLAT, DNASE1L3, DPP10, DTX3L, DUS1L, DYNC1H1, EBP, EDA2R, EFEMP1, EGR1, ENTPD3, EVI5, EZR, F2RL1, FAM216B, FGFR2, FHL1, FNBP4, FOSB, FOXA1, FOXD1, FXR1, GALC, GALT, GAS7, GATM, GIPC2, GLRB, GLS, GMEB1, GMIP, GNAQ, GPC5, GPR160, GRHPR, GSK3B, GZMK, H3C2, HAUS6, HBA2, HEMK1, HEXB, HIBCH, HIVEP2, HMGB3, HSD17B8, HSPD1, HTR4, ICA1, IER5L, IKZF2, IMPA2, INHBB, INPPL1, ITGA6, JADE1, JAZF1, JUP, KDM5B, KIF20A, KIF2A, KLF2, KLHL6, KPNA2, KRT10, KRT23, KRT6B, KRTCAP3, KTI12, LBR, LNPEP, LOC647264, LOXL4, LPAR2, LPIN2, LRIG1, LRRC27, MAP3K4, MAPRE1, MATN2, MBD4, MCM2, MED14, MEX3C, MPND, MRPL28, MRPL3, MSN, MT1A, MTNAP1, MTREX, MTX1, MUC15, NASP, NAV3, NCAPG2, NDUFAB1, NDUFB3, NEDD4L, NEK2, NFATC2IP, NFATC3, NFIC, NFIL3, NOS3, NPAS2, NPAS4, NR0B2, NR3C2, NRCAM, NRROS, NT5E, NUAK1, NUDT15, NUSAP1, OR2G2, OR4D5, OR4F5, OXR1, PAGR1, PAM, PANX1, PAPSS2, PCCA, PCLAF, PCMT1, PDE3B, PDE7B, PDK2, PENK, PFDN4, PGM2L1, PHF20L1, PI4K2A, PICALM, PITPNM3, PKD2, PLA2G6, PLAAT1, PLEKHA1, PLEKHA4, POLR3F, PPP1R15B, PRDX2, PRELID1, PROX1, PSMA6, PSMD12, PTDSS1, PTGR3, PTN, PTPRR, RAB11FIP1, RAB22A, RAPGEFL1, RASA1, RBM12B, RC3H2, REEP6, RER1, RERG, RGP1, RGS7, RHOB, RIF1, ROBO3, RPL26, RPL32, RPL7A, RPLP1, RPS2, RSRP1, RTN4R, SDHAF2, SEC16B, SEC23A, SEC61A2, SEMA5B, SEPHS1, SERPINB3, SERPINB6, SERPINF1, SGCE, SHISA5, SHMT2, SIRPG, SKAP2, SLAMF7, SLC25A1, SLC25A12, SLC25A21, SLC25A36, SLC27A1, SLC2A1, SLC5A1, SLIT3, SMIM7, SNRPF, SRRT, SRSF3, SSR1, STIP1, STK11, STK35, SURF1, SYNCRIP, TBC1D22B, TBL1X, TDP2, TEKT2, TEKT4, TFPI, TGM2, TIMM29, TIMP3, TLK2, TM7SF2, TM9SF4, TMEM248, TMEM65, TMEM97, TNFRSF10B, TNFSF13, TNFSF14, TOMM34, TP53, TPP1, TRAFD1, TREX2, TRIM23, TRIM44, TRIM47, TWIST1, UBE2C, UBE2K, UGDH, UQCRFS1, USP11, USP8, VGLL4, VTN, WAC, WDR38, WFDC2, WSCD2, XPC, YWHAB, ZNF33B, ZNF35, ZNF721, ZWINT

Column: 1476-4598-12-70-S6.xlsx-c2_all_v3_1_symbols_7ARACNE_FAe-Unnamed_299
Genes (306): AADAC, ABCG2, ACOT2, ACOT7, ACSM5, ACY1, ADA, ADD3, AGPAT4, AKT1, ALCAM, ALDH2, ALDH3A2, ALS2CL, AMPD3, ANKRD36B, ANO10, ANXA5, APOLD1, ARHGAP29, ARIH1, ARL14EP, ARL3, ASCC1, ATP6V1B2, ATP8B1, B3GNT8, B4GALT6, BCAS2, BCL6, BIRC3, BSN, BUB3, C1orf54, C3, C5AR2, C7, CAMK1, CAPZA2, CASP9, CAVIN1, CAVIN3, CCDC6, CCKBR, CCL19, CCN1, CCNE1, CCP110, CCSER2, CD40, CDC123, CDC50A, CDIP1, CDV3, CEBPB, CFAP161, CFD, CHPT1, CHST12, CHST15, CHSY1, CLCA1, CLEC2B, CLU, CNKSR3, CPSF6, CREB5, CRLF1, CTBP1, CTH, CTNND2, CYC1, CYP51A1, DBI, DCTPP1, DDIT4, DDX42, DFFB, DLGAP5, DNAJC18, DNALI1, DNPH1, DOK4, DPP7, DSCC1, DTL, DTNA, DZIP3, ECRG4, EFCAB7, EGFR, EIF4G1, ELF4, ENO2, ENTPD1, ENTREP2, EPB41, ERCC6L, EREG, ERP44, ESS2, ETFB, ETNK1, ETV1, EXTL3, F2RL3, FAM162A, FAT1, FBP1, FCRL2, FGF18, FGL2, FNBP1L, FST, FUT4, GAPDH, GGN, GJC1, GLIPR1, GNAS, GNG4, GPHN, GPS2, GSK3B, GSR, H2AC19, H2AC8, HCFC1R1, HEPACAM, HIP1R, HMGN5, HNRNPA3, HSBP1, HSD11B1, HSF2BP, HSPA9, IFI6, IFIT3, IGF2BP2, IGFBP7, IL1R2, IL7R, INCA1, INSIG2, IQCK, ITGA2, ITPR2, KATNB1, KCNB1, KCNJ12, KDM5B, KIF14, KLHL28, KLHL40, KRT18, LAMB1, LARP7, LBH, LHX2, LIF, LOXL2, LRP10, LTB4R, LY6E, MAOA, MAP1B, MAP1LC3A, MAP2K7, MARCHF11, MCM3, MCM3AP, MED28, MKI67, MORF4L2, MPPE1, MRPL14, MRPL22, MTCH2, MTUS1, MYC, NAA25, NAV2, NCK1, NDEL1, NDUFB10, NIT1, NMRK1, NOL7, NUP188, NXPE4, NXPH3, ODC1, OPA3, OR2A4, OR2C3, OSTF1, OTUD6B, OXSM, P2RY14, P4HTM, PAK2, PAOX, PARM1, PARVA, PARVB, PDE6C, PDSS1, PEX14, PFKFB3, PGCKA1, PGS1, PKIG, PLXNB2, PODXL, POGK, POGLUT2, POLE4, POLR2M, PRCP, PRRC2B, PSMA7, PSMD14, PSMD2, PTGS2, PTOV1, PTP4A1, PTPRS, PTPRT, PTTG1IP, PVRIG, QNG1, RAB10, RAD18, RAD54L, RAD9A, RALGAPB, RASSF5, RB1CC1, RBM8A, RCN1, RGS5, RIDA, RNF216, RPL15, RPL35, RPS21, RPS3, RPS6KA5, RSPO2, RTP3, S100A10, SAC3D1, SBDS, SCYL3, SEC14L1, SEC61B, SEMA3C, SH2B3, SHTN1, SKP1, SLC16A6, SLC1A4, SLC22A1, SLC5A2, SLC8A1, SLPI, SMCHD1, SMYD3, SNRPN, SP4, SPIDR, SPNS3, SPTLC3, SSB, SURF1, SYNC, SYPL1, TAF4B, TBL1X, TEK, TENT5C, TEX14, TFB1M, TGFBR3, THAP4, TLE1, TPGS2, TRAF3IP3, TRIP10, TRIP6, TXNRD1, UBE4B, UNC119B, UTRN, VPS13A, VPS35, WDR37, YBX3, YWHAZ, ZC2HC1A, ZC3H15, ZFP36, ZNF207, ZNF22, ZNF277, ZNF528

Column: 1476-4598-12-70-S6.xlsx-c2_all_v3_1_symbols_7ARACNE_FAe-Unnamed_300
Genes (309): ABCA1, ABCB1, ADRA2C, ADRB2, AGRN, AHCYL1, AIFM2, AK4, AKR1B1, ALCAM, ALDH3B2, ALLC, ANGPTL1, ANKRD37, ANXA3, AOX1, APP, ARHGEF16, ARL6IP5, ARPC1A, ARPP19, ATG101, ATG7, ATL3, ATM, ATP1A2, ATP2B2, ATXN3, AUH, BBOF1, BCKDHB, BDKRB2, BFSP1, BHLHE40, BID, BMP1, BNIP3, BTN2A1, C5AR1, C6orf120, C8G, CACNA1D, CACNG3, CAT, CCDC28A, CCDC81, CCDC93, CCL20, CCNH, CCSER1, CD68, CD93, CFH, CIAPIN1, CIP2A, CLEC4A, COL5A1, CORO1A, CRB3, CST9L, CTCF, CTSC, CUL2, CXADR, CYB5R1, CYP51A1, CYTIP, CYTL1, DAG1, DARS1, DDX25, DESI2, DHRS11, DNAJC12, DPYSL4, DRC2, DSCC1, DSG1, DUSP6, DUSP7, ECPAS, EHD4, EIF5A2, ENPP2, ENSA, EPB41L2, EPB41L3, EPS8L2, ERGIC1, ERICH1, EZR, F8A1, FADS1, FAM171A1, FAM3C, FAM89B, FBLN2, FBXW4, FGD3, FHOD3, FILIP1L, FOXF2, FOXM1, FOXQ1, FRMD4B, GABRA4, GAPDH, GHSR, GLI1, GMDS, GNAT1, GNS, GORASP1, GPAA1, GPAM, GRAP2, GRIP2, HEMGN, HIRA, HLA-DQB2, HOMER1, HOXD8, HS6ST1, HSP90AA1, HSPA5, ID1, IER2, IFITM3, IGFBP4, IL12RB2, INHBE, INTS5, IPO5, IPO7, IQGAP1, ITGA6, ITGA9, KCNK4, KCNS2, KCTD12, KIAA1217, KITLG, KRT4, KRTAP20-2, LAMB3, LDLR, LDOC1, LENEP, LHFPL2, LIF, LILRB3, LOXL2, LRIG1, LRPAP1, LRRC8B, LRRN3, LSM4, MAF, MAML2, MAN1C1, MARK3, MDH2, MEPCE, MIA, MITD1, MMP16, MMP9, MRC2, MRPL16, MRPS6, MTA1, MXRA7, MYBL2, N4BP1, NAGPA, NANOS3, NCKIPSD, NDUFC1, NELFE, NFAT5, NKX2-3, NLRP14, NMI, NOL9, NOP16, NOTCH2, NPAS3, NRXN3, NUDT5, NXT2, OAS3, OLAH, OR4A47, OR4K1, OVOL1, PCNA, PDCD4, PDE5A, PDE8A, PIK3C3, PIKFYVE, PKIB, PLA2G4F, PLCXD3, PMS1, PNN, PNP, POLB, POLR2L, POP7, PPIB, PRKCH, PRXL2C, PSMB1, PTGIS, PTPN6, PUF60, PYY, PZP, RAD51D, RAD54L, RAMP2, RAP2C, RAPGEF4, RARRES2, RDH11, REEP3, RGS4, RHOG, RHPN2, RIN3, RNASE4, RNF213, RPS16, RPS3A, RRS1, RTKN, S100A4, SCX, SDC4, SDR42E1, SH3RF1, SLC11A2, SLC25A53, SLC2A3, SLC2A4, SLC39A4, SLC39A7, SLC5A3, SLIRP, SMC4, SMG5, SMN1, SMPD3, SNURF, SNX10, SOAT1, SOX18, SPAG5, SPEM2, SRGN, STK38, STUB1, STX17, STYX, SYNCRIP, SYNPO, TAAR5, TACC3, TAF2, TBC1D3C, TBPL1, TCEAL4, TCF4, TEF, TFAP2A, TGFBR2, THSD7A, TLX2, TM7SF3, TMEM163, TMEM165, TNFRSF10D, TRIB2, TSC2, TSC22D3, TSPAN33, TSPAN6, TTC29, TTC5, TUBA4A, TYMS, UBE2QL1, UBFD1, UBL3, UQCRC2, USO1, USP9X, VCAM1, VMA21, VRK2, WDR83OS, WIPI1, WWP1, YAE1, YBX1, YME1L1, ZFP36, ZNF428

Column: 1476-4598-12-70-S6.xlsx-c2_all_v3_1_symbols_7ARACNE_FAe-Unnamed_301
Genes (311): ABCC6, ABHD16A, ABHD6, ACOT8, ACSL1, ACSL3, ADARB1, ADCY6, AIM2, AKR1C2, ALAD, AMPD3, ANXA1, APOB, AQP2, AQP3, ARHGEF17, ARMH4, ATL3, ATP11C, ATP6V0E1, ATP9A, BCL11A, BCL2L2, BCR, BEX3, BTG3, BZW2, C1QTNF1, C1orf35, C5orf34, CACNA1F, CACYBP, CASP7, CCL21, CCNE1, CCT2, CD109, CD38, CD58, CD99L2, CDK1, CDK8, CDKN1A, CDT1, CHRDL2, CIMIP4, CITED1, CLEC4E, CNIH2, CNIH4, COASY, COLEC12, COLGALT1, COMT, CORO1C, COX7A1, CPEB1, CPNE5, CREBL2, CTNNA1, CWC25, CXCL2, CYB5A, CYP51A1, DAP, DCAF7, DDX17, DDX43, DHRS2, DHX33, DIAPH2, DKK3, DLAT, DNAJB1, DNAJC1, DOCK10, DPP4, DSN1, DUSP5, DYNC2H1, EARS2, EBP, EDEM1, EDN2, EEF1A1, EGLN1, EHHADH, EIF3L, ELAVL1, ELOVL5, ELOVL6, EMC10, ENO2, ENSA, ENTPD2, EPC2, ERBB4, ERGIC1, ESD, EZH2, FAM110C, FAM168A, FANCF, FCGR3B, FGFBP3, FHL2, FLNA, FNIP2, FRMD4B, FZD6, G3BP1, GABBR2, GAMT, GAPDH, GATM, GNAT2, GNL3, GOLIM4, GPATCH2L, GRAMD4, GRINA, H1-2, H2AZ2, HAUS1, HAUS6, HLF, HNF1A, HNRNPR, HOXA9, HOXB3, HPS5, HS3ST5, HSP90AB1, HSPA8, HTR7, HUWE1, IFNGR1, IFT46, IGFLR1, IL17A, IL18, IL1R2, IL1RN, IL33, INSR, INTS6, IP6K2, ITGA2B, ITGA6, ITPR1, JUNB, KCTD3, KIF23, KIF2C, KRT8, LEPROTL1, LIF, LIPA, LOXL2, LPAR2, LRG1, LRP1, LRRC59, LUZP1, LY6E, LY86, MAGEA6, MAP3K12, MAP3K2, MAPK6, MED29, MGST2, MICAL1, MICALL1, MIIP, MMP3, MOB3C, MORC2, MRC2, MRPL9, MRPS15, MRPS22, MSH6, MSL3, MSRA, MT1G, MYCN, MYH1, MYO1F, NAA25, NAALADL2, NARS2, NMRAL1, NR1D2, NRGN, NT5DC2, NTM, NUP37, OR13C9, OR5AC2, OR8K3, OSBPL6, OSER1, P2RY10, PADI2, PALLD, PC, PDCD6, PDHB, PDPK1, PGD, PGK1, PI16, PIK3CD, PIP4K2C, PITX1, PKMYT1, PLOD2, PLSCR1, PNISR, POLD3, PRUNE2, PSMA6, PSMB2, PSMB7, PSMD12, PSMD13, PSMD8, PTGER2, PTPN22, PTPN6, PTPN9, PTPRU, PXMP2, RAD54B, RAP1A, RBBP9, RBM19, RBM27, REEP1, RGS16, RGS22, RHOT2, ROBO1, RPS4X, RRP12, RSU1, S100A6, S1PR3, SALL3, SCHIP1, SCN9A, SCNM1, SDC3, SF1, SFRP4, SH2B1, SLC15A2, SLC1A5, SLC33A1, SLC6A8, SMARCA2, SMYD2, SPIRE1, SRCIN1, SRRM2, ST6GALNAC4, STIP1, STX4, STX7, SUGT1, SVEP1, SYNGR3, SYT12, TBC1D4, TEX261, TGFBR2, TGFBR3, TGFBRAP1, TIMELESS, TLDC2, TMA7, TMCO1, TMEM154, TMEM237, TPBG, TPPP3, TRIM48, TRIP13, TSPAN5, TUBE1, TUBG1, UAP1, UNCX, UNKL, USP12, USP6NL, VAMP2, VASP, VGLL3, WDR90, WFS1, WRN, WSB1, XRCC5, YBX1, ZG16, ZNF274, ZNF277, ZNF333

Column: 1476-4598-12-70-S6.xlsx-c2_all_v3_1_symbols_7ARACNE_FAe-Unnamed_302
Genes (305): AASS, ACADM, ACYP2, ADAM32, ADCY5, AHR, AKAP13, ALDH1B1, ALK, AMH, ANLN, AQP3, ARRB1, ASPH, ATG4A, B2M, BCL11A, BCL2A1, BFAR, BHLHE40, BTG3, C18orf54, C19orf44, C8orf33, CAD, CALM1, CAPN9, CASP4, CCDC80, CCL22, CCT2, CCT5, CD2AP, CD300LB, CD300LF, CDH13, CDK2, CDK20, CDKN3, CEBPE, CEP170, CEP43, CES1, CHD2, CHD9, CHMP5, CLPP, CLPS, CLSTN1, COL4A1, COLEC11, COPS6, COX10, CTXN1, CXCL1, CXCL10, CXCL3, CXCL8, CYTH2, DBX2, DHFR, DIP2C, DNAJC22, DNAJC9, DNM1, DNMT1, DOCK11, DUSP1, DZIP3, ENSA, EREG, ERI2, EVI2B, EXOSC10, EXOSC8, FCF1, FCHSD2, FEZF2, FNDC3B, FOXC1, FRMD6, FZD7, FZD8, GALNT3, GEMIN6, GINS4, GLP1R, GLUD1, GNAZ, GNB4, GOT2, GPATCH2, GPHN, GPR39, GRB7, GUCA1B, GYG1, H2AC13, H2AC7, HAO1, HDHD5, HEY1, HMGB2, HNF1B, HNRNPA2B1, HNRNPUL1, HOXD8, HSPA1A, HSPA4, HSPA9, ICAM1, IFIT1, IFIT2, IFNLR1, IGK, IKBIP, IL11, IL23A, IL6ST, ING4, INHA, IQCC, ITSN2, JAKMIP2, KAT7, KHDRBS1, KHDRBS3, KIR2DS3, KLC1, KLF7, KRT6A, LAMA5, LCLAT1, LEPROTL1, LHX2, LHX4, LIAT1, LIPG, LPCAT1, LYPLAL1, MATK, MB21D2, MICOS13, MIGA1, MMGT1, MNS1, MORC3, MRPL47, MRPS6, MS4A6A, MYBL2, NAA30, NANOS1, NDRG1, NDRG4, NDUFA7, NEFL, NEIL2, NEMF, NEMP1, NETO2, NFIL3, NOP56, NR4A1, NRIP1, NUDT21, OR11H1, OR4F17, OTUD6B, PCDH1, PDLIM1, PDXK, PDZRN4, PER3, PGK1, PGPEP1, PHLDA1, PI3, PIR, PLD3, PLD4, PLPP1, PLS3, PLTP, PMM1, PPIB, PRIM2, PRKACA, PRNP, PSMB3, PXN, PYGM, PYROXD2, QKI, RAB11FIP4, RAB19, RAB8B, RASSF7, RBM22, RCAN1, RCSD1, REXO2, RFX5, RGS13, RHOD, RIN2, RNF135, RNF38, RP2, RPL24, RPL31, RPS17, RPS4Y1, RRAS2, RTN2, RWDD4, SACK1D, SCARA3, SCNM1, SDC1, SEC24B, SF3B4, SHC1, SHKBP1, SHMT2, SIX3, SLAMF8, SLC30A1, SLC44A4, SLC5A5, SLCO2A1, SMARCA5, SMC3, SMCO4, SMPD4, SNAP91, SNRPG, SOD2, SOX15, SPP1, SQSTM1, SRGN, SRRM1, SRSF3, ST14, ST3GAL2, STAT1, STAT3, STIP1, SUCO, SULF1, SYNE3, TAAR2, TAF15, TAFA4, TAGLN2, TAL1, TARDBP, TASOR2, TBL1X, TCF20, TCFL5, TCP10L, TEKT1, TENT5C, TGFB2, TIA1, TIMP3, TM6SF1, TMEM106B, TMEM204, TMSB4X, TNC, TNFRSF18, TNFRSF21, TOB1, TOMM20, TOP6BL, TPM2, TPO, TRIB1, TRIM26, TRO, TRRAP, TSHZ3, TTC27, TUBE1, TUG1, TVP23B, TYROBP, UBXN7, USP1, USP18, USP3, VARS1, WDR77, WWTR1, XPO1, ZFYVE26, ZNF217, ZNF23, ZNF239, ZNF559, ZNF655, ZWILCH

Column: 1476-4598-12-70-S6.xlsx-c2_all_v3_1_symbols_7ARACNE_FAe-Unnamed_303
Genes (311): ABHD14A, ABHD5, ABTB2, ACSS3, ADAM23, ADCY7, ADRA2C, ALDH3B1, AP2S1, APOB, APOBEC1, APOC1, ARHGAP22, ARHGEF10, ARHGEF4, ARL4C, ATAD5, ATOX1, ATP1B1, ATP5F1C, B3GNT4, BACH1, BBLN, BBOF1, BCL2, BLTP1, BMP4, CALR, CAST, CCDC148, CCDC81, CCL25, CCNB2, CD164, CD36, CD38, CENPF, CENPP, CEP57, CISH, CKMT2, CLPTM1, CNBP, CNPY2, COL4A5, COX20, CPLX2, CXCL1, CYGB, CYLD, CYSLTR1, DAB2IP, DAG1, DCAF8, DESI1, DHX9, DKK1, DLG5, DNAJC24, DNAJC27, DNAJC8, DOCK4, DPF1, DPY30, DTX3L, DUS3L, ECHS1, EFHC1, EFR3A, EGFL6, EIF2AK1, EIF4E, EIF4E3, ELOVL2, EMCN, EPM2AIP1, ERAP1, ERBB2, ETNK1, EXO1, F12, FAHD2A, FAM153A, FAM162A, FBXO6, FER, FKBP8, FLAD1, FLRT3, FOXG1, FOXO1, FOXO3, FUT4, GAGE1, GATB, GCFC2, GEMIN7, GFUS, GLB1L2, GLS, GNA11, GNAI2, GNB1, GPR55, GRB2, GRHL2, GRIK1, GSTO1, H1-6, H2BC15, H3C10, HAX1, HDAC2, HERC6, HIP1, HMGCS1, HMMR, HNRNPAB, HOXD10, HSD17B11, HSPA1L, HTR3A, HTRA1, IBTK, ICAM2, IFIT1, IGF2BP2, IGFBP6, IL15RA, IL18, IL1R1, INSRR, IRAG2, IRAK2, IRF7, IRX3, JUP, KAT6B, KCNN4, KPNA2, KRT10, LAMB1, LARGE1, LARP1B, LDLRAP1, LGALS3BP, LIMK1, LIPE, LITAF, LLGL2, LRRC1, LXN, LYPLA1, MALL, MAP2K3, MAPRE1, MAT2A, MAX, MCM5, MDH1B, MEAK7, MELK, MFN1, MGAT3, MGP, MIDN, MPHOSPH9, MPST, MSX1, MYH1, MYO6, NCOA7, NFE2L1, NFIL3, NFKBIA, NME2, NOL9, NUMB, OFD1, OR4A15, OR4K15, OR56A4, ORC1, OSGIN1, OSMR, PANX1, PAX7, PCDHGA4, PDCD2, PDCL, PERP, PFDN1, PGS1, PHB1, PKP1, PLXNA1, PMP22, PPCDC, PPIF, PPIL3, PRC1, PRKAA2, PRPSAP1, PRTN3, PSMB4, PSMD8, PTGES3, PTGFRN, PTK2, PTPRE, PTTG1, PWWP3B, RAB35, RAB3D, RAB5IF, RAB6A, RAP1GAP, RASA4, RASGRP3, RBBP4, RBBP6, RBM5, RFC1, RFTN1, RHBDD3, RHOBTB1, RHOQ, RIF1, RIOK3, RNF144B, ROCK1, RPA3, RPS5, RPS6KA2, RTN4R, RXRB, SALL4, SCRN1, SDC4, SDHB, SEC14L4, SEC24D, SERINC3, SERP1, SERPINE2, SH3GL2, SH3RF3, SKA3, SLC16A1, SLC25A12, SLC25A16, SLC25A3, SLC38A2, SLC39A8, SLC5A3, SLC6A1, SLC9A1, SMPDL3B, SNRNP35, SPAG6, SPMIP4, SPTBN1, SRPK1, SRSF7, ST8SIA4, STAC, STAU1, STMN3, SUMF1, SUSD2, SV2A, TAF5L, TANC2, TBL2, TBX1, TCEAL2, TCF3, TEAD2, TENM1, TFAP2C, TFPI2, THAP11, THAP12, TLE4, TMEM260, TMEM53, TNFRSF18, TP53, TPM4, TRAPPC1, TRIAP1, TTC3, TUBA3D, TULP2, TXN2, UBE2E3, ULBP2, UQCRFS1, USP53, VAPB, WDCP, WDR49, WDR74, XRCC5, YWHAB, ZBTB3, ZFP36L2, ZNF274, ZNF44, ZNF512B, ZNF710

Column: 1476-4598-12-70-S6.xlsx-c2_all_v3_1_symbols_7ARACNE_FAe-Unnamed_304
Genes (308): AACS, ABHD12, ACP7, ACSS1, ACVR1, ADAP1, ADAT2, ADD3, ADGRB2, AGO2, AGO4, AKAP11, AKR1B10, ALPK3, AMIGO2, AMN1, ARL4C, ARMC8, ARRDC4, ARSD, ASCL2, ASPH, ATP5F1B, ATP5MC1, ATP6V0A2, B4GALNT2, B4GALT5, BAG1, BAMBI, BANK1, BICD2, BMP2, BMP2K, CA2, CA7, CALN1, CCDC170, CCDC93, CCL18, CCNB2, CCNE2, CD109, CD1C, CDC25B, CDC42BPA, CDC42EP4, CDC45, CDK4, CDK5, CEBPA, CEP63, CHCHD10, CHD3, CHD7, CLIC1, CMTR2, CNIH4, CNN1, COX6A2, COX7A2L, CPOX, CPSF3, CPSF4, CREB3L1, CREG1, CRHR2, CUL4A, CXCL6, DAAM1, DCAF8, DCXR, DEFB108B, DENND4B, DGLUCY, DHX58, DMAC1, DMXL1, DNAJA2, DOCK10, DOCK11, DUSP8, DYNLRB2, ECM1, EFEMP2, EGFL6, ENOSF1, ENTPD1, EPB42, EPHA4, EPM2AIP1, EREG, ETFRF1, F2R, F2RL1, F7, FADS1, FBN2, FCER1G, FCGR2A, FEV, FEZ2, FGFR4, FHIT, FOSB, FOXJ3, FTO, GCH1, GEMIN6, GJC1, GLIPR1L2, GLP1R, GMPS, GNA12, GNB2, GNE, GNRH1, GPR27, GPR65, GPX8, GRB7, GRIK2, GSE1, GSPT1, GSTK1, H2AC20, HARS1, HCN3, HLA-DRB1, HMGA1, HMGB1, HOXA7, HR, HS3ST2, HUNK, ICAM3, ID3, IDI1, IDS, IER5, IFI27, IGFBP5, IKBKG, IL20RB, IL6ST, IMP4, ITPRID2, JAG1, JKAMP, KIAA0930, KIF26A, KLF11, KLHL20, KLHL24, KLK5, KPNB1, KRT2, KRT75, LAMP1, LAMP2, LIMA1, LIPH, LOXL1, LRR1, LRRC36, LYRM2, MACC1, MAP4, MASTL, MBNL2, MCCC2, MCM10, MCM5, MKRN1, MKS1, MORF4L2, MRPS33, MTARC2, MXD1, MYLK, MYOF, NADK, NAGA, NCOR2, NDRG1, NDST3, NEDD4, NEU1, NEUROG3, NFYA, NMI, NOL3, NPR1, NR5A2, NR6A1, NUCLEOLIN, NUDC, NUP85, OR7A5, OR8J3, ORC5, OXNAD1, PCSK6, PDIA4, PDK1, PGPEP1, PHF14, PHF8, PHGDH, PHOX2B, PI4K2A, PICK1, PIK3R3, PKM, PLCB1, PLEK, PLIN2, POLR1E, PRDM2, PRKAB2, PRKACB, PRKD2, PRKDC, PRPF3, PSMB5, PSMB8, PTHLH, PTPN1, PWP1, RAB4A, RAC2, RANGAP1, RAPGEF1, RASAL2, RASSF5, RND3, RNF181, RPA2, RPL11, RPN1, RPS6, RRM1, S1PR2, SART3, SAXO6, SCAMP1, SCARA3, SCMH1, SDC2, SDHAF1, SDHB, SEC22C, SEMA4A, SERINC3, SH3PXD2B, SIRT7, SLC12A4, SLC38A10, SLC60A1, SLC6A2, SMC6, SNX5, SPATA13, SRCAP, SRM, SSPN, STAT4, STMN1, SV2B, TACC2, TARBP2, TCF12, TCIRG1, TGM2, TGOLN2, TLR3, TMEM190, TMEM80, TNFAIP2, TNFRSF1A, TNIP2, TPBG, TRIM2, TRIP13, TRIT1, TTC3, TTK, TTYH3, TXNIP, UBE2H, UBE4A, UGT1A3, UQCC2, UROD, USP3, USPL1, VGF, WBP4, WRN, XAF1, ZFP36L1, ZMYND8, ZNF117, ZNF133, ZNF202, ZNF24, ZNF347, ZNF561, ZNF804A

Column: 1476-4598-12-70-S6.xlsx-c2_all_v3_1_symbols_7ARACNE_FAe-Unnamed_305
Genes (310): ABCF1, ABHD3, ACOT7, ACYP2, ADAMDEC1, ADGB, ADGRG6, AKR1B10, AKT1, ALDH18A1, ANAPC10, ANKRD1, ANKRD27, ANXA8L1, ARHGAP12, ASPM, ATP1B2, ATP4A, ATP6V1A, AURKB, AXL, BBC3, BCAR3, BCL9, BLCAP, BLNK, BMP2, BOC, BRCA1, BRIX1, CAMTA2, CAP1, CARD19, CARM1, CASK, CASP1, CASP12, CCDC93, CCL5, CCNA2, CCND3, CD44, CD59, CDC40, CELF6, CENPA, CENPL, CEP57L1, CEP89, CERS6, CFAP65, CLNS1A, CLPTM1L, CLSTN2, CMTM6, COL1A2, COL27A1, CORIN, CORO1B, CPSF1, CRIPTO, CRTAM, CRYGB, CRYZL1, CTNND1, CXCL11, CXCL2, DCLK1, DEK, DHCR7, DHH, DNAJA2, DNAJC4, EDNRB, EEA1, EGLN1, EGR4, EHD2, ELK3, ENDOG, ERRFI1, ESD, ESPL1, ETS2, EXOSC2, EXOSC7, F12, F2RL1, FADS3, FAM91A1, FBLN2, FCER2, FGFR1, FLCN, FLVCR2, FUS, FZD4, G6PD, GATA3, GBX1, GGTA1, GIMAP5, GIPC1, GJB2, GLUD1, GMCL1, GNA15, GNB3, GNB4, GOSR2, GPRASP1, GPRC5C, GRB2, GRIN3B, GRWD1, H2AC18, HADH, HAUS8, HCK, HEMK2, HEXA, HEXB, HIF1AN, HOMER1, HOXB1, HSPA6, HSPA8, ICAM4, ID2, IDH3A, IDI1, IGFBP3, IL10RA, IL17RD, ILF2, IRF2BPL, ITGA4, KBTBD8, KCNJ15, KIAA0319L, KIF2A, KIF9, KLHL41, KRT81, KRTAP5-3, LAMB1, LAMB2, LARP7, LGR6, LIMS1, LMF1, LPCAT1, LRTOMT, LUM, LYZ, MAFB, MAML2, MCCC1, MCM6, MEI1, MELK, METTL2A, MLIP, MMP1, MMP23B, MMP3, MORN5, MPST, MRE11, MTDH, MTHFR, MTREX, MUC1, MYOD1, MYRIP, NAPEPLD, NCEH1, NDUFAF3, NEBL, NIPAL2, NPC1, NRIP1, NUFIP2, NUP214, NUP85, NUP93, OGFR, OPN3, OPN4, OR4D9, OR51G2, OR7C2, PALLD, PAPSS1, PCSK6, PDLIM5, PDPR, PDS5A, PDZRN3, PGRMC2, PIDD1, PKD2L1, PLA2G7, PLXDC1, PMM1, PNMT, POLA2, POU5F1B, PPAN, PPP1R7, PRKAA1, PRKACA, PRKACG, PRPSAP1, PSMB6, PSMD4, PTPN1, PTPRE, PWWP3B, RAB11A, RAB27B, RAB5IF, RAB6A, RAD18, RANBP9, RBBP8, RBCK1, RBL1, RBM15B, RDH10, RFC4, RNASE4, RNF126, ROBO1, ROCK2, RPL29, RPL37A, RPS25, RPS7, RUBCNL, RXYLT1, SASH1, SCGB1D2, SEC24D, SERPINF1, SF3B2, SIK3, SIL1, SLC16A1, SLC16A14, SLC16A5, SLC39A10, SLC39A6, SLC44A1, SLC46A3, SLC6A3, SLC8B1, SLIT3, SLURP1, SMG1, SMURF1, SNX5, SOX9, SPRR1B, SSPN, STC2, STXBP3, STYX, TDRD7, TFRC, THBD, THEM4, THYN1, TIMELESS, TIPARP, TIPRL, TMEM256, TMEM67, TMTC1, TNFSF9, TPP1, TRIM24, TRIP12, TRRAP, TSFM, TSLIG3A, TTC39A, TTK, TYMS, UBE2L3, UBE2T, UBQLN3, UGCG, UGGT2, UROS, USF1, USF3, WASF1, WASHC4, WDR55, WSB2, XBP1, YIPF4, YIPF6, ZC3H7A, ZNF177, ZNF253, ZNF573, ZNF577, ZNF695

Column: 1476-4598-12-70-S6.xlsx-c2_all_v3_1_symbols_7ARACNE_FAe-Unnamed_306
Genes (305): ABHD3, ACSL3, ACSS2, ACTR6, ADAMDEC1, ADAMTS9, ADGRB2, AEN, AGPS, AGR2, AHCY, AK4, AKR1C2, ALK, ANKMY2, ANKRD30A, ANKRD54, ANP32B, AP1G2, AP4B1, AP4E1, AP5M1, ARHGEF11, ARMCX4, ARPP19, ASB4, ASPM, AXIN1, BARD1, BMAL1, BMP2K, BORA, BPHL, BRINP2, BSPRY, C11orf21, C2CD2, CA4, CACFD1, CALD1, CCDC34, CCDC86, CD1D, CD44, CDHR4, CDKN2C, CDYL2, CELF2, CEP70, CERS5, CES2, CFB, CFDP1, CFI, CHEK1, CHTOP, CILP, CNTN3, COL6A2, CPED1, CREB3L2, CSGALNACT2, CSRNP2, CTBP2, CXCL5, CYTH1, DDN, DIMT1, DIRAS3, DKK1, DLX2, DNAJC1, DNAJC2, DPP4, DUOX1, DYNLL2, EDC3, EEIG2, EFHB, EFHD2, EID1, EIF3J, EIF4G3, EML5, ENO1, ENTPD1, FGF11, FKBP4, FLT3, FN1, FOLR1, FTH1, FUT9, FYN, GABPB1, GABRP, GAREM2, GCH1, GJC1, GK, GKN1, GLI2, GLIPR1, GNAI1, GNG3, GOLGA2, GPR137C, GPR146, H2BC12, H2BC5, HADH, HCST, HEY1, HHIPL2, HJURP, HNRNPH2, HPSE, HSF2, HTR1A, IFIT5, IFT122, IFT74, IKBKB, IL13RA1, IL33, INTS13, IRF5, IRF8, IRX3, ITGA4, ITGB3, ITGB4, ITGB5, ITM2C, ITPR1, JADE3, KCNK15, KCNMB4, KCTD10, KHK, KIF2C, KITLG, KLF4, KPNA3, LAMB1, LAMB3, LEFTY1, LGI2, LIMK1, LIN52, LRG1, LRP5, LRRC34, LRRIQ3, LSM5, MAGEF1, MANF, MAPK8IP2, MAPRE2, MARK2, MAST1, MATR3, MICU1, MINDY2, MKNK2, MMP2, MOK, MRPL49, MRPS12, MRPS18C, MT2A, MTFP1, NACA, NBPF1, NCOA6, NDN, NDUFA7, NF1, NFYA, NIPBL, NMRK2, NMU, NNMT, NR2F2, NRL, NTN4, OGT, OR10R2, OR51E2, OSTM1, OXCT1, P2RY14, P4HA2, PAGR1, PALLD, PAQR4, PARP14, PAX8, PCGF2, PEA15, PFDN6, PHLDA1, PIH1D2, PIP, PIP4K2C, PIPOX, PITPNB, PLD4, PLD6, PLET1, PMF1, PPM1E, PRC1, PRKACB, PRKAG2, PRKAR1A, PRPF40A, PRPS1, PRPSAP2, PRRC1, PRXL2A, PSMA5, PSMB7, PSMD8, PSMD9, PTGDS, PTGER4, PTPRE, PTPRM, PTX3, PURA, R3HDM1, RAB11FIP5, RAB31, RAD51AP1, RASL10A, RER1, RGN, RGS5, RIPPLY3, RPL18A, RPS21, RPS8, SACM1L, SAP30, SCARB1, SCYL2, SERPINB5, SERPINE1, SLC25A46, SLC28A2, SLC46A3, SLC66A3, SLC6A6, SMARCA4, SNRPA, SNRPB, SOX3, SPG21, SRSF2, SSBP2, STK10, STX10, SVIL, SWSAP1, TBCC, TBP, TC2N, TGM2, THAP3, TJP2, TLE3, TLE4, TMEM14B, TMEM37, TMEM40, TMEM62, TNFRSF9, TNP2, TOB2, TOM1, TPM2, TPX2, TRA2B, TRIM26, TRIM38, TRIP13, TROAP, TTC5, TTPAL, TUBA1A, TUBG1, UCMA, UGT2B15, UNC93B1, USE1, VPS35, VPS37C, WDFY1, WDHD1, WDR74, XCL1, ZBTB6, ZFAND5, ZNF607

Column: 1476-4598-12-70-S6.xlsx-c2_all_v3_1_symbols_7ARACNE_FAe-Unnamed_307
Genes (308): ABCA1, ABCA9, ABCB6, ACIN1, ACOX2, ADAMTS1, ADGRG2, ADH1B, ADK, ALDH1A3, ANGPTL3, ANKRD18A, APOOL, AQP3, ARFGAP3, ARHGAP39, ARL6IP6, ATAD1, ATP10A, ATP11A, ATP11B, AVPR1B, AXIN2, AZIN1, B3GALT5, B4GALT5, BCAP31, BCL2L1, BIVM, BOLA2, BRIX1, BTG1, BTG3, C2CD2, C5, CA8, CACNA2D3, CADM1, CAV2, CCDC50, CCDC87, CCDC88A, CCL11, CD7, CDCP1, CENPA, CEP78, CERS6, CFI, CHD1, CHD4, CHRM4, CHRNB2, CMKLR2, COL5A2, COPA, CR1, CUL1, CX3CR1, CXXC5, CYP4F3, DAZAP2, DCTN4, DDX42, DEPTOR, DLG5, DNAAF4, DNAJC4, DNMT1, DNPEP, DYNLL1, EBPL, ECEL1, EDNRB, EEF1E1, EHD2, EIF4E, ELF1, ELK3, ELMO1, EML4, EMP2, ENPP2, ENPP4, ENSA, EPB41L4B, ERBB2, ESR1, EXOC5, FADS2, FAM13A, FANCA, FHDC1, FHL1, FLNA, FNBP4, FNTB, FOXC2, FOXQ1, G2E3, G6PD, GALC, GCA, GID4, GMFB, GNAI2, GNG11, GNG4, GOLT1B, GPAM, GPATCH11, GPR15LG, GPRC5B, GPSM2, GRHL1, GRK4, GRK5, GRWD1, GSTP1, GTF2H2, H2AC6, HADH, HIC2, HK1, HLA-E, HMMR, HNRNPDL, IFI30, IGFBP7, IL33, ITM2B, KCNA6, KDM6A, KLF6, KLHDC1, KLHL14, KRT33A, KRTCAP2, LDHB, LDLRAD4, LGI3, LIMA1, LIMS1, LMO3, LONP2, LPCAT1, LYPLA1, LYRM2, LYSET, MAGED1, MAP2K3, MAPK6, MAPKBP1, MASTL, MED22, MIS18BP1, MLH1, MOCS3, MRAS, MT1F, MYD88, MZT2B, N4BP1, NAB2, NASP, NDFIP2, NDUFAF4, NEFH, NKX3-2, NR2F2, NR4A2, NRIP1, NSUN4, NUP214, NXF1, ODF2, OGA, OPTN, OR4P4, OR7C1, P2RY6, PCBD2, PCDHA9, PCM1, PCMT1, PDE10A, PDE3B, PDGFC, PEAK1, PHC2, PI4KB, PIK3C2A, PLAAT2, PLCL1, PLEKHA5, PLPBP, PLXDC1, PNLIPRP1, PNRC2, POLDIP2, POLE, POT1, PPARG, PPP4R3B, PRICKLE1, PRKACG, PRKAR1B, PRKCA, PRKX, PRSS23, PSMB5, PSMB6, PSMB8, PTPRJ, PYGB, QKI, RAB5B, RAB5IF, RAD51AP1, RBAK, RCN1, RGS7, RIDA, RIGI, RIPPLY3, RNASE4, RNFT1, RPA2, RPL27A, RPL9, RPS26, RPS3, RPS9, SELENBP1, SELPLG, SEMA3B, SEMA5A, SEPTIN11, SERINC5, SET, SF3B4, SGIP1, SGSM3, SKIC8, SKP2, SLC16A3, SLC17A5, SLC1A1, SLC1A4, SLC6A7, SLC71A1, SLC9A6, SNRNP200, SNX18, SOCS6, SOX10, SPARCL1, SPATA20, SPINT2, SPP1, SSH1, SSRP1, ST13, STC1, STK3, STRBP, STRN, SUSD6, SYMPK, SYNCRIP, SYTL2, SYVN1, TBX2, TFB2M, TGFB1, TGFB1I1, TMEM150C, TMEM208, TMEM43, TMEM64, TOP3A, TOX, TP63, TRIM16, TRIM2, TSEN34, TXN, UBR5, VASP, WDCP, WDR86, WEE1, WLS, WSB2, XCL1, YJU2B, YWHAQ, ZBED8, ZC3H13, ZER1, ZFAND2A, ZFP36L2, ZNF12, ZNF496, ZNF641, ZNF646, ZNF652, ZW10
